Paper: PMC10618955
Source: Rummagene, which extracts columns of genes from supplementary tables. Genes are given as human symbols even where the study used another organism, and not in the table's order.

Column: v319.xml-Table_2-Gene
Genes (6): TMEM43 SUN1 TMPO LMNA ICMT LMNB1
